Gene lists read by software from the paper's tables and supplementary files (Rummagene). Names were converted to human gene symbols, whatever the organism studied; row order is not kept.

Genes (935): A2M, ABCA6, ABCA8, ABCC9, ABI3BP, ACAN, ACTA2, ACTB, ACTG2, ACTN4, ADAM12, ADAMTS1, ADAMTS4, ADAMTS9, ADAMTSL3, ADAP2, ADH1B, ADIRF, ADM, AEBP1, AGR2, AGR3, AGT, AIF1, AKAP12, AKR1C1, AKR1C2, ALDH1A1, ALDH1A3, ALDOC, ALOX5AP, ANGPT1, ANGPT2, ANGPTL2, ANGPTL4, ANKRD28, ANKRD29, ANKRD37, ANTXR1, ANXA1, AOC3, APLNR, APOBEC3H, APOC1, APOD, APOE, APOLD1, AQP1, AQP9, AREG, ARHGAP15, ARHGDIB, ARHGEF25, ARL4A, ARL4D, ASPM, ASPN, ATP6V0C, AVPI1, AVPR1A, AZGP1, B2M, B4GALT1, BAMBI, BASP1, BATF, BCAM, BCAT1, BCL2A1, BDKRB1, BGN, BIRC5, BMP5, BOC, BST2, BTG1, BTG2, C19orf33, C1QA, C1QB, C1QC, C1R, C1S, C1orf162, C1orf54, C3, C3AR1, C5AR1, C5orf46, C7, CA2, CA3, CA9, CABP1, CADM1, CADM3, CALCRL, CALD1, CAPS, CAV1, CCDC102B, CCDC80, CCL13, CCL14, CCL18, CCL19, CCL2, CCL21, CCL3, CCL4, CCL5, CCL8, CCNB1, CCNB2, CD14, CD163, CD2, CD34, CD36, CD37, CD3D, CD3E, CD4, CD48, CD52, CD53, CD68, CD69, CD7, CD72, CD74, CD83, CD86, CD9, CD93, CDA, CDC20, CDH11, CDH19, CDH5, CDH6, CDK1, CDKN1A, CDKN2C, CDKN3, CENPF, CES1, CFB, CFD, CFH, CH25H, CHI3L1, CHI3L2, CHN1, CHRDL1, CILP, CITED2, CKB, CKMT2, CKS2, CLDN1, CLDN11, CLDN5, CLDN7, CLEC11A, CLEC14A, CLEC4E, CLEC5A, CLEC7A, CLU, CNKSR3, CNN1, CNN3, COL10A1, COL11A1, COL12A1, COL14A1, COL15A1, COL18A1, COL1A1, COL1A2, COL3A1, COL4A1, COL4A2, COL5A1, COL5A2, COL5A3, COL6A1, COL6A2, COL6A3, COL6A6, COL8A1, COMP, CORO1A, COTL1, COX4I2, COX7A1, COXFA4L2, COXFA4L3, CPE, CPM, CPVL, CRABP2, CRIM1, CRIP1, CRIP2, CRISPLD2, CRYAB, CSF1R, CSF3, CSF3R, CSPG4, CSRP1, CSRP2, CST1, CST6, CST7, CSTA, CSTB, CTHRC1, CTSB, CTSC, CTSD, CTSH, CTSK, CTSS, CXCL1, CXCL12, CXCL13, CXCL14, CXCL2, CXCL3, CXCL6, CXCL9, CXCR4, CYBB, CYFIP2, CYP1B1, CYSTM1, CYTH4, CYTIP, CYTL1, DBI, DBNDD2, DCN, DDIT4, DERL3, DES, DGKG, DHRS3, DIO2, DKK1, DKK3, DLL4, DLX5, DMKN, DPCD, DPEP1, DPT, DST, DUSP1, DUSP2, DUSP26, EBF1, EDIL3, EDNRA, EDNRB, EEF1G, EFEMP1, EFHD1, EFNA1, EGFL6, EGFL7, EGFR, EGR1, EIF1AY, ELN, EMCN, EMILIN1, EMP1, ENG, ENPEP, EPCAM, EPYC, ERRFI1, ESAM, EVI2B, EXOSC5, F2R, F2RL3, FABP4, FABP5, FABP7, FAM13C, FAM162B, FAM167B, FAP, FBLN1, FBLN2, FBLN5, FBN1, FBP1, FBXO32, FCER1G, FCGR1A, FCGR2A, FCGR2B, FCGR3A, FCN1, FGA, FGB, FGF13, FGF7, FGFBP2, FGFR4, FGL2, FHL1, FHL5, FIBIN, FILIP1, FILIP1L, FLNA, FLT1, FLT4, FMO1, FMO2, FMO3, FN1, FNDC1, FOS, FOSB, FOXS1, FPR1, FPR3, FRZB, FSTL1, FTH1, FTL, FXYD1, G0S2, GABRD, GADD45A, GADD45B, GAL, GAP43, GAPDH, GAS1, GBP1, GBP4, GCHFR, GDF10, GDF15, GEM, GEMIN6, GGT5, GIMAP4, GIMAP5, GIMAP7, GINS2, GJA1, GJA4, GJB2, GJC1, GLUL, GMFG, GNG11, GNLY, GPAT2, GPBAR1, GPC3, GPM6B, GPNMB, GPR183, GPRC5A, GPX3, GREM1, GRN, GSN, GUCY1A2, GYG1, GZMA, GZMB, GZMK, H1-2, H2AC6, H4C3, HAS1, HAS2, HAVCR2, HBB, HBEGF, HCLS1, HCST, HEY2, HEYL, HGF, HIGD1B, HILPDA, HLA-B, HLA-DMA, HLA-DMB, HLA-DPA1, HLA-DPB1, HLA-DQA1, HLA-DQA2, HLA-DQB1, HLA-DRA, HLA-DRB1, HLA-DRB5, HMGA1, HMGB2, HMOX1, HOPX, HP, HRC, HSBP1L1, HSD11B1, HSPA1A, HSPA1B, HSPA2, HSPA6, HSPB1, HSPB6, HTR1F, HTRA1, HTRA3, ICAM1, ICAM2, ID2, ID3, ID4, IDNK, IER2, IER3, IFI27, IFI30, IFI6, IFIT1, IFIT2, IFIT3, IFITM1, IGF1, IGFBP2, IGFBP3, IGFBP4, IGFBP5, IGFBP6, IGFBP7, IGFL2, IGSF6, IL10, IL11, IL17B, IL1B, IL24, IL32, IL33, IL4I1, IL6, IL7R, INHBA, INMT, INPP4B, INSR, IRAG2, ISG15, ISG20, ISLR, ITGA1, ITGA11, ITGA5, ITGA7, ITGA8, ITGB2, ITGBL1, ITIH3, ITIH5, ITM2A, JAM2, JUN, JUNB, JUP, KCNA5, KCNE4, KCNJ8, KCNK17, KCNK3, KCNMB1, KCTD14, KDM6B, KIF20B, KLF4, KLF6, KLHL23, KLRB1, KPNA2, KRT17, KRT18, KRT19, KRT6A, KRT7, KRT8, LAMA4, LAMB3, LAMC3, LAMP5, LAPTM5, LAT, LCN2, LCP1, LDAF1, LDB3, LDHA, LGALS1, LGALS2, LGI4, LGMN, LIF, LILRB4, LIMCH1, LIPA, LMCD1, LMNA, LMOD1, LOX, LOXL2, LPL, LRRC1, LRRC17, LSP1, LST1, LTB, LTBP1, LTBP2, LTBP4, LUM, LXN, LY6H, LY86, LY96, LYVE1, LYZ, MACF1, MAFB, MAMDC2, MAOB, MAP1B, MAP2, MAP3K8, MARCKSL1, MARCO, MATN3, MCAM, MCM5, MDK, MEDAG, MEF2C, MEST, MFAP2, MFAP4, MGP, MGST1, MKI67, MME, MMP1, MMP11, MMP13, MMP14, MMP19, MMP2, MMP3, MMP7, MMP9, MMRN1, MNDA, MOCS1, MOXD1, MPP1, MRC1, MRPS24, MS4A4A, MS4A6A, MS4A7, MSLN, MSR1, MT1A, MT1E, MT1F, MT1M, MT1X, MT2A, MTHFD2, MUC1, MX1, MXRA5, MXRA8, MYC, MYH10, MYH11, MYL9, MYLK, MYOCD, NAMPT, NBL1, NCF1, NCF2, NDRG1, NDRG2, NDUFA7, NEXN, NFASC, NFKBIA, NGF, NID1, NIF3L1, NKG7, NMB, NME2, NNMT, NOL3, NOTCH3, NOTCH4, NPL, NPNT, NR2C2AP, NR2F2, NR4A1, NR4A2, NRGN, NRN1, NTM, NTN4, NTRK3, NUPR1, NUSAP1, OGN, OLFML2A, OLFML2B, OLFML3, OLR1, OMD, OMG, OSTF1, P2RY14, PAAF1, PAG1, PALLD, PAPPA, PARM1, PCDH1, PCOLCE, PDGFRB, PDGFRL, PDIA4, PDIA6, PDK4, PDLIM2, PDLIM3, PDPN, PDZK1IP1, PEAR1, PECAM1, PFN1, PGF, PHACTR1, PHLDA1, PHLDA2, PI15, PKIG, PLA2G2A, PLA2G7, PLAC8, PLAC9, PLAT, PLAU, PLAUR, PLCG2, PLD4, PLEK, PLEKHH2, PLIN2, PLN, PLVAP, PLXDC1, PMP22, PNRC1, PODXL, POLR3K, POSTN, PPP1R12B, PPP1R14A, PRC1, PRELP, PREX2, PRF1, PRG4, PROX1, PRRX1, PRSS23, PSAP, PSCA, PSMA2, PTGDS, PTGIR, PTGS2, PTN, PTP4A3, PTPRC, PTPRK, PTPRZ1, PTTG1, PTX3, RALA, RAMP1, RAMP2, RAMP3, RAPGEF5, RARRES1, RARRES2, RASD2, RBP1, RBP5, RDH10, REM1, RERG, RERGL, RETN, RGCC, RGS1, RGS16, RGS2, RGS5, RHOB, RNASE1, RNASE2, RNASE6, RNASEK, RNF152, RNF7, RPL17, RPL21, RPL37, RPL39, RPP38, RPS12, RPS16, RPS17, RPS19, RPS21, RPS4Y1, RRAD, RRM2, S100A10, S100A4, S100A6, S100A8, S100A9, S100B, S100P, S1PR1, SAA1, SACK1D, SAMSN1, SARNP, SAT1, SBSPON, SCG2, SCG5, SCGB3A1, SCN7A, SCT, SDC2, SDC4, SDS, SEC61G, SEMA3C, SEMA4B, SEMA6D, SERPINA1, SERPINA3, SERPINB2, SERPINB3, SERPINE1, SERPINE2, SERPINF1, SERPING1, SERPINI1, SERTAD1, SFRP2, SFRP4, SFTA2, SGCA, SGIP1, SGK1, SH2D3C, SH3BGR, SLA, SLC11A1, SLC16A10, SLC19A2, SLC20A1, SLC38A11, SLC38A2, SLC40A1, SLC44A1, SLC6A1, SLCO2B1, SLIT2, SLN, SLPI, SMIM3, SMOC2, SMOX, SNCG, SNX10, SOCS3, SOD2, SOD3, SOX18, SOX4, SOX7, SPARC, SPARCL1, SPHK1, SPI1, SPINK1, SPINT1, SPINT2, SPOCK2, SPON2, SPP1, SPRY1, SRGN, SRPX, SSTR2, STC1, STC2, STEAP4, STMN1, STOM, STX11, SULF1, SURF1, SVEP1, SYNPO, SYNPO2, TACSTD2, TAGLN, TBX2, TCF21, TCF4, TDO2, TESC, TFF1, TFF3, TFPI2, TGFBI, TGM2, THBD, THBS1, THBS2, THOC6, THSD7A, THY1, TIE1, TIMP1, TIMP3, TINAGL1, TK1, TM4SF1, TM4SF18, TMEM170A, TMEM176B, TMEM204, TMEM255B, TMEM59L, TMEM74B, TMSB10, TMSB15A, TMSB4X, TMT1A, TNC, TNFAIP6, TNFAIP8, TNFRSF11B, TNFRSF12A, TNFRSF4, TNFSF13, TNFSF13B, TNXB, TOP2A, TPM1, TPM2, TPPP3, TPSAB1, TPSB2, TRAPPC5, TREM1, TREM2, TRPC6, TSC22D1, TSC22D3, TSPAN1, TSPAN12, TSPAN7, TSPAN8, TTYH1, TUBA1A, TUBA1B, TUBA4A, TWIST1, TXNIP, TYMS, TYROBP, UAP1, UBE2C, UNC13D, UNK, UQCR11, USP53, VAMP8, VCAM1, VCAN, VEGFA, VIM, VMO1, VSIG4, VWF, WDR54, WFDC1, WFDC2, YWHAH, ZBTB16, ZFP36, ZFP36L2
Column: 41467_2023_39762_MOESM9_ESM.csv--gene
Caption: our previously defined CAF types as well as pericytes (Fig. 3b, c, Supplementary Fig. **6**)  Supplementary Dataset 6

Genes (1193): A2M, ABCA6, ABCA8, ABCC9, ABI3BP, ACAN, ACP5, ACTA2, ACTB, ACTG2, ACTN4, ADAM12, ADAMDEC1, ADAMTS1, ADAMTS4, ADAMTS5, ADAMTS9, ADAMTSL3, ADAP2, ADH1B, ADIRF, ADM, ADRB2, AEBP1, AGR2, AGR3, AGT, AHR, AIF1, AKAP12, AKR1C1, AKR1C2, AKR1C3, ALDH1A1, ALDH1A3, ALDOC, ALOX5AP, ALPL, ANGPT1, ANGPT2, ANGPTL2, ANGPTL4, ANKRD28, ANKRD29, ANKRD37, ANTXR1, ANXA1, ANXA2R, AOC3, APLN, APLNR, APOBEC3H, APOC1, APOD, APOE, APOLD1, AQP1, AQP9, AREG, ARHGAP15, ARHGDIB, ARHGEF25, ARL4A, ARL4D, ARMCX6, ASPM, ASPN, ASRGL1, ATF3, ATP1A1, ATP2C2, ATP6V0C, AURKA, AURKB, AVPI1, AVPR1A, AZGP1, B2M, B4GALT1, BAMBI, BARD1, BASP1, BATF, BCAM, BCAT1, BCL2A1, BDKRB1, BGN, BIRC3, BIRC5, BMP5, BOC, BST2, BTG1, BTG2, C11orf96, C19orf33, C1QA, C1QB, C1QC, C1QTNF3, C1R, C1S, C1orf162, C1orf54, C1orf56, C3, C3AR1, C5AR1, C5orf46, C7, CA2, CA3, CA9, CABP1, CADM1, CADM3, CALB2, CALCRL, CALD1, CAPS, CAV1, CCBE1, CCDC102B, CCDC28A, CCDC80, CCL11, CCL13, CCL14, CCL18, CCL19, CCL2, CCL20, CCL21, CCL3, CCL4, CCL4L2, CCL5, CCL8, CCNB1, CCNB2, CCR7, CD14, CD163, CD2, CD247, CD27, CD320, CD34, CD36, CD37, CD3D, CD3E, CD3G, CD4, CD48, CD52, CD53, CD68, CD69, CD7, CD72, CD74, CD79A, CD83, CD86, CD8A, CD8B, CD9, CD93, CD96, CDA, CDC20, CDCA7, CDCA8, CDH11, CDH19, CDH5, CDH6, CDK1, CDK5RAP1, CDKN1A, CDKN2A, CDKN2C, CDKN2D, CDKN3, CDO1, CEACAM6, CENPF, CES1, CFB, CFD, CFH, CH25H, CHCHD6, CHGB, CHI3L1, CHI3L2, CHN1, CHRDL1, CILP, CITED2, CKAP2, CKAP2L, CKB, CKMT2, CKS2, CLDN1, CLDN11, CLDN4, CLDN5, CLDN7, CLEC11A, CLEC14A, CLEC4E, CLEC5A, CLEC7A, CLIC3, CLU, CNKSR3, CNN1, CNN3, COL10A1, COL11A1, COL12A1, COL14A1, COL15A1, COL18A1, COL1A1, COL1A2, COL21A1, COL3A1, COL4A1, COL4A2, COL5A1, COL5A2, COL5A3, COL6A1, COL6A2, COL6A3, COL6A6, COL8A1, COMP, CORO1A, COTL1, COX4I2, COX7A1, COXFA4L2, COXFA4L3, CP, CPB1, CPE, CPM, CPVL, CRABP2, CREB5, CREM, CRIM1, CRIP1, CRIP2, CRISPLD2, CRYAB, CSF1R, CSF3, CSF3R, CSPG4, CSRP1, CSRP2, CST1, CST2, CST6, CST7, CSTA, CSTB, CTHRC1, CTLA4, CTSB, CTSC, CTSD, CTSH, CTSK, CTSS, CTSW, CX3CL1, CXCL1, CXCL10, CXCL11, CXCL12, CXCL13, CXCL14, CXCL2, CXCL3, CXCL5, CXCL6, CXCL9, CXCR4, CXCR6, CYBB, CYFIP2, CYGB, CYP1B1, CYP27A1, CYSTM1, CYTH4, CYTIP, CYTL1, CYYR1, DBI, DBNDD2, DCN, DDIT4, DEF6, DEPDC1, DERL3, DES, DGKG, DHRS1, DHRS3, DIO2, DKK1, DKK3, DLL4, DLX5, DMKN, DNER, DPCD, DPEP1, DPT, DSP, DST, DUSP1, DUSP2, DUSP26, DUSP4, EBF1, EDIL3, EDN1, EDNRA, EDNRB, EEF1G, EFEMP1, EFHD1, EFNA1, EGFL6, EGFL7, EGFR, EGR1, EIF1AY, ELF3, ELN, EMCN, EMILIN1, EMP1, ENG, ENPEP, ENPP1, ENPP2, EPCAM, EPYC, EREG, ERRFI1, ESAM, ESM1, EVI2B, EXOSC5, F2R, F2RL3, F3, FABP4, FABP5, FABP7, FAM110A, FAM13C, FAM162B, FAM167B, FANCL, FAP, FBLN1, FBLN2, FBLN5, FBN1, FBP1, FBXO32, FCER1G, FCGR1A, FCGR2A, FCGR2B, FCGR3A, FCN1, FCN3, FGA, FGB, FGF13, FGF7, FGFBP2, FGFR4, FGL2, FHL1, FHL5, FIBIN, FILIP1, FILIP1L, FLNA, FLT1, FLT4, FLVCR2, FMO1, FMO2, FMO3, FN1, FNDC1, FOS, FOSB, FOXS1, FPR1, FPR3, FRZB, FST, FSTL1, FTH1, FTL, FXYD1, FXYD3, FXYD7, G0S2, GABPB1, GABRD, GADD45A, GADD45B, GAL, GAP43, GAPDH, GAS1, GAS6, GATA2, GATA3, GBP1, GBP4, GBP5, GCHFR, GDF10, GDF15, GEM, GEMIN6, GGT5, GIMAP4, GIMAP5, GIMAP7, GINS2, GJA1, GJA4, GJB2, GJC1, GLUL, GMFG, GNG11, GNLY, GPAT2, GPBAR1, GPC3, GPIHBP1, GPM6B, GPNMB, GPR146, GPR171, GPR183, GPRC5A, GPX2, GPX3, GREM1, GRN, GRP, GSN, GUCY1A2, GYG1, GZMA, GZMB, GZMH, GZMK, GZMM, H1-1, H1-2, H2AC6, H4C3, HAS1, HAS2, HAVCR2, HBB, HBEGF, HCLS1, HCST, HES1, HEY1, HEY2, HEYL, HGF, HIF3A, HIGD1B, HILPDA, HLA-B, HLA-DMA, HLA-DMB, HLA-DPA1, HLA-DPB1, HLA-DQA1, HLA-DQA2, HLA-DQB1, HLA-DRA, HLA-DRB1, HLA-DRB5, HMGA1, HMGB2, HMOX1, HOPX, HP, HRC, HRCT1, HS3ST1, HSBP1L1, HSD11B1, HSD17B6, HSD17B8, HSPA1A, HSPA1B, HSPA2, HSPA6, HSPB1, HSPB6, HSPB8, HTR1F, HTRA1, HTRA3, ICAM1, ICAM2, ICOS, ID1, ID2, ID3, ID4, IDNK, IDO1, IER2, IER3, IFI27, IFI30, IFI44L, IFI6, IFIT1, IFIT2, IFIT3, IFITM1, IFNG, IFT25, IGF1, IGFBP2, IGFBP3, IGFBP4, IGFBP5, IGFBP6, IGFBP7, IGFL2, IGSF10, IGSF6, IL10, IL10RA, IL11, IL17B, IL1B, IL1RN, IL24, IL2RA, IL32, IL33, IL33R, IL4I1, IL6, IL7R, INHBA, INMT, INPP4B, INSIG1, INSR, IPCEF1, IQGAP3, IRAG2, IRF1, IRF4, ISCA2, ISG15, ISG20, ISLR, ITGA1, ITGA11, ITGA5, ITGA7, ITGA8, ITGB2, ITGBL1, ITIH3, ITIH5, ITM2A, JAM2, JUN, JUNB, JUP, KANK3, KANSL1, KCNA5, KCNE4, KCNJ8, KCNK17, KCNK3, KCNMB1, KCTD14, KDM6B, KDR, KIF20B, KIF23, KIF4A, KLF2, KLF4, KLF6, KLHL23, KLRB1, KLRC1, KLRD1, KLRK1, KNSTRN, KPNA2, KRT16, KRT17, KRT18, KRT19, KRT6A, KRT7, KRT8, LAG3, LAMA4, LAMB3, LAMC2, LAMC3, LAMP3, LAMP5, LAPTM5, LAT, LBH, LCK, LCN2, LCP1, LDAF1, LDB3, LDHA, LEPR, LGALS1, LGALS2, LGI4, LGMN, LIF, LILRB4, LIMCH1, LIPA, LMCD1, LMNA, LMO2, LMOD1, LOX, LOXL2, LPL, LRR1, LRRC1, LRRC17, LSP1, LST1, LTB, LTBP1, LTBP2, LTBP3, LTBP4, LTC4S, LUM, LXN, LY6H, LY86, LY9, LY96, LYVE1, LYZ, MACF1, MADCAM1, MAFB, MAL, MAL2, MAMDC2, MAOB, MAP1B, MAP2, MAP3K8, MARCKSL1, MARCO, MATN3, MB, MCAM, MCM5, MCOLN3, MDK, MEDAG, MEF2C, MEST, MFAP2, MFAP4, MFAP5, MGP, MGST1, MIS18A, MKI67, MME, MMP1, MMP11, MMP13, MMP14, MMP19, MMP2, MMP3, MMP7, MMP9, MMRN1, MNDA, MOCS1, MOXD1, MPP1, MPV17L2, MRC1, MRPL46, MRPL48, MRPS24, MS4A1, MS4A4A, MS4A6A, MS4A7, MSLN, MSR1, MT1A, MT1E, MT1F, MT1M, MT1X, MT2A, MTFP1, MTHFD2, MUC1, MUC20, MX1, MXD1, MXRA5, MXRA8, MYC, MYH10, MYH11, MYL9, MYLK, MYOCD, MZB1, NABP1, NAMPT, NAPSA, NBL1, NCF1, NCF2, NCOA4, NDRG1, NDRG2, NDUFA7, NDUFB8, NEXN, NFASC, NFATC2, NFKBIA, NGF, NID1, NIF3L1, NKG7, NMB, NME2, NMRK1, NNMT, NOL3, NOTCH3, NOTCH4, NPL, NPM3, NPNT, NPW, NR2C2AP, NR2F2, NR4A1, NR4A2, NR4A3, NRGN, NRN1, NRXN2, NTM, NTN4, NTRK3, NTS, NUDT1, NUF2, NUPR1, NUSAP1, OGN, OLFML2A, OLFML2B, OLFML3, OLR1, OMD, OMG, OSTF1, P2RY10, P2RY14, PAAF1, PAFAH1B3, PAG1, PALLD, PAPPA, PARM1, PARP2, PBX4, PCDH1, PCDH12, PCDH17, PCOLCE, PCSK1N, PDCD1, PDE4B, PDGFB, PDGFRB, PDGFRL, PDIA4, PDIA6, PDK4, PDLIM2, PDLIM3, PDPN, PDZK1IP1, PEAR1, PECAM1, PFN1, PGF, PHACTR1, PHGDH, PHLDA1, PHLDA2, PI15, PIGR, PIM1, PKIG, PLA2G2A, PLA2G7, PLAC8, PLAC9, PLAT, PLAU, PLAUR, PLCG2, PLD4, PLEK, PLEKHH2, PLIN2, PLN, PLVAP, PLXDC1, PMAIP1, PMP22, PNRC1, PODXL, POLR3K, POSTN, PPIH, PPP1R12B, PPP1R14A, PRC1, PRELP, PREX2, PRF1, PRG4, PROX1, PRRX1, PRSS23, PSAP, PSAT1, PSCA, PSMA2, PSMC3IP, PSRC1, PTGDS, PTGIR, PTGS2, PTN, PTP4A3, PTPRC, PTPRK, PTPRZ1, PTTG1, PTX3, PUSL1, PYHIN1, QDPR, RALA, RAMP1, RAMP2, RAMP3, RAPGEF5, RARRES1, RARRES2, RASD1, RASD2, RBP1, RBP4, RBP5, RBP7, RCAN1, RDH10, REL, REM1, RERG, RERGL, RETN, RGCC, RGS1, RGS16, RGS2, RGS4, RGS5, RHOB, RHOH, RNASE1, RNASE2, RNASE6, RNASEK, RND3, RNF113A, RNF152, RNF7, ROBO2, RPL17, RPL21, RPL37, RPL39, RPL39L, RPP38, RPS12, RPS16, RPS17, RPS19, RPS21, RPS4Y1, RRAD, RRM2, RSAD2, RSPO3, RTKN2, RUNX1T1, RWDD2A, S100A10, S100A14, S100A4, S100A6, S100A8, S100A9, S100B, S100P, S1PR1, SAA1, SAA2, SACK1A, SACK1D, SAMD4B, SAMSN1, SARNP, SAT1, SBSPON, SCG2, SCG5, SCGB3A1, SCML1, SCN3B, SCN7A, SCT, SCUBE3, SDC2, SDC4, SDS, SEC11C, SEC61G, SELL, SELP, SEMA3C, SEMA3G, SEMA4B, SEMA6A, SEMA6D, SERPINA1, SERPINA3, SERPINB2, SERPINB3, SERPINB4, SERPINE1, SERPINE2, SERPINF1, SERPING1, SERPINI1, SERTAD1, SFN, SFRP1, SFRP2, SFRP4, SFTA2, SGCA, SGIP1, SGK1, SH2D1A, SH2D3C, SH3BGR, SIAH2, SLA, SLA2, SLC11A1, SLC16A10, SLC19A2, SLC20A1, SLC25A19, SLC2A3, SLC34A2, SLC38A11, SLC38A2, SLC40A1, SLC44A1, SLC6A1, SLCO2B1, SLIT2, SLN, SLPI, SMAGP, SMIM3, SMOC2, SMOX, SNCG, SNX10, SOCS3, SOD2, SOD3, SOX17, SOX18, SOX4, SOX7, SPARC, SPARCL1, SPHK1, SPI1, SPINK1, SPINT1, SPINT2, SPOCK2, SPON2, SPP1, SPRY1, SRGN, SRPX, SSTR2, STAT4, STC1, STC2, STEAP4, STMN1, STOM, STX11, SULF1, SURF1, SVEP1, SYNPO, SYNPO2, TACSTD2, TAGLN, TBCC, TBX1, TBX2, TCF21, TCF4, TDO2, TESC, TEX30, TFF1, TFF3, TFPI2, TGFB3, TGFBI, TGFBR3, TGM2, THAP2, THBD, THBS1, THBS2, THOC6, THSD7A, THY1, TIE1, TIGIT, TIMM8A, TIMP1, TIMP3, TINAGL1, TIPIN, TK1, TM4SF1, TM4SF18, TMBIM4, TMEM170A, TMEM176B, TMEM204, TMEM255B, TMEM59L, TMEM74B, TMEM97, TMSB10, TMSB15A, TMSB4X, TMT1A, TNC, TNF, TNFAIP2, TNFAIP3, TNFAIP6, TNFAIP8, TNFRSF11B, TNFRSF12A, TNFRSF18, TNFRSF4, TNFSF13, TNFSF13B, TNFSF14, TNIP3, TNXB, TOM1L1, TOMM34, TOP2A, TPM1, TPM2, TPPP3, TPSAB1, TPSB2, TRAPPC5, TRAPPC6A, TRAT1, TREM1, TREM2, TRPC6, TSC22D1, TSC22D3, TSPAN1, TSPAN12, TSPAN7, TSPAN8, TTYH1, TUBA1A, TUBA1B, TUBA4A, TWIST1, TXNIP, TYMS, TYROBP, UAP1, UBE2C, UNC13D, UNK, UPK3B, UQCR11, USP53, VAMP8, VCAM1, VCAN, VEGFA, VIM, VMO1, VMP1, VSIG4, VWF, WDR54, WFDC1, WFDC2, YWHAH, ZBTB16, ZFP36, ZFP36L2, ZNF331
Column: 41467_2023_39762_MOESM8_ESM.csv--gene
Caption: as well as pericytes (Fig. 3b, c, Supplementary Fig. 6a, b and Supplementary Data **5**)  Supplementary Dataset 5

Genes (1282): A2M, ABCA1, ABCA6, ABCA8, ABCC9, ABI3BP, ABL2, ABRACL, ABTB1, ACAA2, ACTA2, ACTG2, ACTN4, ADAM12, ADAMTS1, ADAMTS10, ADAMTS2, ADAMTS4, ADAMTS9, ADAP2, ADCY3, ADCY6, ADD3, ADGRA2, ADGRF5, ADIRF, ADISSP, ADM, ADRA2A, AEBP1, AFAP1L2, AGRN, AGTRAP, AHNAK2, AHSA1, AIG1, AKAP1, AKR1A1, AKR1B1, AKR7A2, ALDH1A1, ALDH2, AMD1, ANGPT1, ANGPT2, ANGPTL2, ANK2, ANKH, ANKRD29, ANO1, ANPEP, ANTXR1, ANXA1, ANXA2, ANXA4, ANXA5, ANXA6, AOC3, AOPEP, AP2S1, AP3S1, APH1A, APOD, APOE, APOL1, APOLD1, ARAP1, ARF4, ARHGAP1, ARHGAP10, ARHGAP15, ARHGAP17, ARHGAP21, ARHGAP29, ARHGAP42, ARHGAP6, ARHGDIB, ARHGEF12, ARHGEF17, ARHGEF7, ARID5A, ARID5B, ARIH1, ARL1, ARL4C, ARL6IP5, ARPC1A, ARPC1B, ARPC5, ASAH1, ASAP2, ASPH, ASPN, ATF3, ATF4, ATP1A1, ATP1B2, ATP1B3, ATP2A2, ATP2B4, ATP5F1A, ATP5F1B, ATP5MC2, ATP6V0E1, ATP6V1F, ATP8B1, ATRAID, AVPR1A, AXL, AZI2, B2M, B3GNT2, B4GALT1, B4GALT2, BACE2, BACH1, BASP1, BATF3, BBX, BCAM, BCL6, BGN, BHLHE41, BICC1, BNC2, BNIP3, BNIP3L, BOC, BRD2, BRI3, BST2, BTBD7, BTG1, BTG2, C11orf96, C12orf57, C1QTNF1, C1R, C1S, C1orf54, C3, C5orf15, C5orf24, CABIN1, CACNA1C, CACNA1H, CALD1, CALM1, CALM2, CALU, CAMK2G, CAMK2N1, CAMTA1, CAP1, CAP2, CAPG, CAPZB, CARHSP1, CASQ2, CAV1, CAV2, CAVIN3, CBX6, CCDC102B, CCDC107, CCDC3, CCDC71L, CCDC80, CCDC85B, CCL2, CCN1, CCN2, CCN5, CCND1, CCND2, CCNH, CCPG1, CCT3, CCT5, CCT6A, CD151, CD55, CD59, CD63, CD68, CD74, CD83, CD99, CDC42EP5, CDH11, CDH6, CDK2AP1, CDKN1A, CDKN1B, CDKN1C, CDKN2A, CDS2, CEBPB, CEBPD, CELF2, CERCAM, CFD, CFH, CFL1, CFL2, CHCHD10, CHD1, CHD4, CHIC2, CHID1, CHN1, CHORDC1, CHPF, CHPT1, CHSY1, CHURC1, CILP, CISD1, CKAP4, CLEC11A, CLEC2B, CLIC1, CLMN, CLMP, CLU, CMTM3, CNN1, CNN2, COBLL1, COL10A1, COL11A1, COL12A1, COL14A1, COL15A1, COL16A1, COL18A1, COL1A1, COL1A2, COL3A1, COL4A1, COL4A2, COL5A1, COL5A2, COL5A3, COL6A1, COL6A2, COL6A3, COL8A1, COL8A2, COLEC12, COMP, COPS8, COPZ2, COQ10B, CORO1B, COTL1, COX4I1, COX4I2, COX5B, COX6A1, COX7A1, COX7A2, COX7B, COXFA4L2, CPE, CPEB4, CPM, CPXM1, CPXM2, CRABP2, CREB3L1, CREG1, CREM, CRIM1, CRIP1, CRIP2, CRISPLD2, CRTC3, CRYAB, CSNK1E, CSPG4, CSRNP1, CSRP1, CSRP2, CST3, CSTB, CTBP2, CTHRC1, CTSB, CTSF, CTSH, CTSK, CTSL, CTSS, CXCL12, CXCL14, CXCL2, CYB5A, CYBRD1, CYCS, CYP1B1, CYSTM1, DAAM2, DAB2, DACT3, DAD1, DAP, DBN1, DCLK1, DCN, DDIT3, DDIT4, DDOST, DDX21, DDX24, DDX3X, DDX5, DGKH, DKK3, DLC1, DMD, DMPK, DNAJA1, DNAJB4, DNAJC1, DNM1, DOCK10, DPP7, DPT, DPYSL3, DRAM1, DSE, DSTN, DUSP1, DUSP14, DUSP8, DYNLL1, EBF1, EBF2, ECE1, ECM1, ECRG4, EDNRA, EDNRB, EEF1D, EFEMP1, EFEMP2, EFHD1, EFHD2, EGFL6, EGFLAM, EGR2, EGR3, EHD2, EIF3K, EIF4A2, EIF4B, EIF4G2, EIF5, ELN, EMILIN1, EMP1, EMP3, ENC1, ENO1, ENPEP, ENTPD1, EPAS1, EPB41L1, EPB41L2, EPS8, ERF, ERRFI1, ESAM, ETHE1, ETS1, ETS2, EVL, EZR, F2R, FABP4, FABP5, FADS3, FAM107B, FAM114A1, FAM13C, FAM162A, FAM162B, FAM174C, FAM20A, FAM241A, FAM3C, FAP, FARP1, FAT1, FBLIM1, FBLN1, FBLN2, FBLN5, FBN1, FCGRT, FGF7, FGFR1, FHL2, FHL5, FIBIN, FILIP1, FILIP1L, FKBP10, FKBP11, FKBP14, FKBP4, FKBP5, FKBP7, FKBP9, FLNA, FLNB, FMOD, FN1, FNDC1, FOSL2, FOXC1, FOXC2, FOXO1, FOXS1, FRMD3, FRMD4A, FRMD6, FRY, FRZB, FSCN1, FST, FSTL1, FTH1, FTL, FXYD5, FXYD6, FYN, FZD1, GAA, GALNT1, GALNT10, GAMT, GAS1, GAS6, GAS7, GASK1B, GBP2, GBP4, GFPT2, GGT5, GJA1, GJA4, GJB2, GJC1, GLRX5, GLT8D1, GLT8D2, GMFG, GNAI1, GNAS, GNPTAB, GOLM1, GPBP1, GPC3, GPNMB, GPR4, GPRC5A, GPRC5C, GPX1, GPX4, GPX7, GPX8, GRINA, GRK5, GRN, GSN, GTF2B, GUCY1A1, GUCY1A2, GUCY1B1, GXYLT2, GYPC, H1-10, H2AJ, H2AX, H2AZ1, H3-3A, H3-3B, HAPLN3, HDAC5, HDLBP, HEBP2, HES1, HES4, HEXA, HEXB, HEXIM1, HEY2, HEYL, HIC1, HIF1A, HIGD1B, HIP1, HIPK2, HLA-A, HLA-B, HLA-C, HLA-DRA, HLA-E, HLA-F, HM13, HMCN1, HMGB1, HMGN3, HNRNPA0, HNRNPA1, HNRNPA2B1, HNRNPA3, HNRNPH3, HNRNPM, HNRNPU, HOMER3, HRH2, HSD3B7, HSDL2, HSP90AA1, HSP90AB1, HSP90B1, HSPA1A, HSPA1B, HSPA2, HSPA6, HSPB1, HSPB8, HSPD1, HSPG2, HTRA1, HTRA3, ICAM1, ID2, ID4, IER2, IER3, IER5, IER5L, IFI44L, IFIT2, IFIT3, IFITM1, IFITM2, IFITM3, IFNGR2, IGF1, IGF2, IGFBP2, IGFBP3, IGFBP4, IGFBP6, IGFBP7, IL1R1, IL32, ILK, INAFM1, INF2, ING1, INHBA, INPP4B, INTS6, IQGAP1, IRAG1, IRS2, IRX2, ISG15, ISLR, ISOC2, ISYNA1, ITGA1, ITGA11, ITGA3, ITGA5, ITGA7, ITGB1, ITGB5, ITGBL1, ITM2A, ITPR1, JAG1, JAK1, JTB, JUNB, JUND, KANK2, KCNAB1, KCNE4, KCNJ8, KCNMB1, KCNS3, KCTD12, KDELR1, KDELR2, KDELR3, KDSR, KIAA0040, KIAA0930, KIAA1217, KIF5B, KIRREL1, KLF11, KLF2, KLF4, KLF9, KLHDC8B, KLHL23, KRT10, KRT18, KTN1, LAMA2, LAMA5, LAMB1, LAMB2, LAMP1, LAMP2, LAPTM4A, LARP6, LBH, LDHB, LGALS1, LGALS3, LGALSL, LGI4, LHFPL2, LHFPL6, LIMA1, LINGO1, LITAF, LMAN1, LMAN2, LMCD1, LMNA, LMO7, LMOD1, LOX, LOXL1, LOXL2, LPAR1, LPP, LRP1, LRRC15, LRRC17, LRRC32, LRRFIP1, LSP1, LTBP1, LTBP2, LTBP3, LTBP4, LUM, LURAP1L, LXN, LY6E, LY96, LYSMD2, LZTS1, MAFB, MAFK, MAGED1, MAGED2, MAN1A1, MAP1B, MAP3K20, MAP3K7CL, MAP7D3, MAPKAPK2, MAPRE1, MAPRE2, MARCKS, MARCKSL1, MAT2A, MCAM, MCUB, MDFIC, MDK, MEF2C, MEF2D, MESD, METRNL, METTL26, MFAP2, MFAP4, MFAP5, MFGE8, MGAT1, MGLL, MGP, MGST1, MGST3, MICAL1, MIDN, MITF, MMP11, MMP14, MMP19, MMP2, MMP23B, MOB2, MOCS1, MPRIP, MPST, MPZL1, MRC2, MRGPRF, MRPL32, MRTFB, MSN, MSRB3, MT-ATP6, MT-CO1, MT-CO2, MT-CO3, MT-CYB, MT-ND1, MT1A, MT1M, MTCH1, MTHFD2, MXI1, MXRA5, MXRA7, MXRA8, MYADM, MYC, MYDGF, MYH10, MYH11, MYH9, MYL6, MYL9, MYLIP, MYLK, MYO1B, MYO1C, MZT2A, MZT2B, NAB1, NASP, NAV1, NBEAL1, NBL1, NCK2, NCOR2, NDRG1, NDRG2, NDUFB10, NDUFB7, NDUFS2, NEGR1, NES, NET1, NEURL1B, NFASC, NFIL3, NFIX, NFKBIA, NIBAN1, NICOL1, NINJ1, NMD3, NNMT, NOLC1, NOTCH2, NOTCH3, NOVA1, NPC2, NPDC1, NR2F1, NR2F2, NR4A1, NR4A3, NRARP, NRGN, NRN1, NRP1, NRP2, NT5DC2, NT5E, NTM, NTN4, NTRK2, NUAK1, NUCB1, NUCB2, NUCLEOLIN, NUDT4, NUPR1, NXN, OAF, OAZ2, ODC1, OGN, OLFML2A, OLFML2B, OLFML3, OMD, OPA3, OPTN, OR51E1, OSBPL1A, OSBPL9, OST4, OSTC, P3H1, P3H3, P3H4, P4HA1, P4HA2, P4HB, PACSIN2, PAM, PARD6G, PARM1, PAWR, PCBP1, PCDH1, PCDH7, PCF11, PCOLCE, PDE1A, PDE3A, PDE4DIP, PDE5A, PDGFA, PDGFRA, PDGFRB, PDGFRL, PDIA3, PDIA4, PDIA6, PDK4, PDLIM1, PDLIM2, PDLIM3, PDLIM4, PDLIM5, PDPN, PDXK, PEAK1, PELI1, PELO, PERP, PGAM1, PGF, PGK1, PGM1, PGM3, PHLDA1, PHLDA2, PHLDA3, PHLDB2, PHPT1, PICALM, PIGT, PIM1, PITPNB, PKIG, PKM, PLAC9, PLAGL1, PLAT, PLAU, PLAUR, PLBD1, PLCE1, PLCL1, PLD3, PLEKHA4, PLEKHH2, PLEKHH3, PLEKHO1, PLIN2, PLIN3, PLK2, PLK3, PLN, PLOD1, PLOD2, PLPP1, PLPP3, PLS3, PLSCR1, PLTP, PLXDC1, PLXDC2, PLXNC1, PLXND1, PMEPA1, PMP22, PNRC1, PODN, PODNL1, POMP, POPDC2, POSTN, PPDPF, PPFIBP1, PPIA, PPIB, PPIC, PPM1L, PPP1R10, PPP1R12A, PPP1R12B, PPP1R12C, PPP1R14A, PPP1R14B, PPP1R15A, PPP2CB, PPP3CA, PRCP, PRDX4, PRDX5, PRDX6, PRELP, PRICKLE1, PRKAR1A, PRKG1, PRNP, PROCR, PRRX1, PRRX2, PRSS23, PRXL2A, PRXL2C, PSAP, PSME1, PTEN, PTGES, PTGFRN, PTGIR, PTGIS, PTK2, PTK7, PTMA, PTMS, PTP4A2, PTP4A3, PTPRK, PTTG1IP, PYCR1, RAB3IL1, RABGAP1, RAI14, RALA, RAN, RAP2A, RAPGEF2, RARRES1, RARRES2, RASAL2, RASGRP2, RASL11A, RASL12, RBBP6, RBBP7, RBM8A, RBPMS, RBPMS2, RCAN2, RCN1, RCN3, RCSD1, RECK, REL, RERG, RERGL, REXO2, RFLNB, RFNG, RGCC, RGS16, RGS2, RGS3, RGS5, RHOB, RHOBTB3, RHOQ, RILPL2, RIN2, RND3, RNF152, ROCK1, ROCK2, RORA, RPL28, RPL36, RPL39, RPLP0, RPN2, RPS12, RPS18, RPS7, RRAS, RRBP1, RSU1, RTN4, RUNX2, S100A10, S100A11, S100A13, S100A16, S100A4, S100A6, S1PR3, SAR1A, SAT1, SBDS, SDC1, SDC2, SDF4, SEC31A, SEC61A1, SEC61B, SEC61G, SEC62, SELENBP1, SELENOK, SELENOP, SELENOW, SEM1, SEMA3C, SEMA4C, SEPHS2, SEPTIN11, SEPTIN4, SEPTIN7, SEPTIN9, SERF2, SERPINE1, SERPINE2, SERPINF1, SERPING1, SERPINI1, SERTAD1, SERTAD3, SET, SFPQ, SFRP2, SFRP4, SGCA, SGCD, SGCE, SH3BGRL, SH3BGRL3, SH3BP5, SH3D19, SH3KBP1, SH3PXD2A, SH3PXD2B, SH3RF1, SKIL, SLC12A2, SLC16A1, SLC16A3, SLC20A1, SLC25A25, SLC25A3, SLC25A4, SLC25A5, SLC25A6, SLC2A4RG, SLC39A14, SLC39A7, SLC44A1, SLC7A2, SLC7A5, SLC8A1, SLCO3A1, SLIT2, SLIT3, SLMAP, SMAP2, SMCO4, SMIM12, SMIM3, SMTN, SMYD3, SNCG, SNED1, SNRK, SNRPB, SNTA1, SNX9, SOCS1, SOCS3, SOD2, SOD3, SON, SORBS1, SORBS2, SORBS3, SORT1, SPARC, SPARCL1, SPECC1, SPEN, SPHK1, SPOCK1, SPON1, SPON2, SPRY1, SPRY4, SPSB1, SPTAN1, SPTSSA, SRGAP1, SRM, SRPRB, SRPX, SRPX2, SRSF3, SSC5D, SSPN, SSR1, SSR2, SSR3, SSR4, SSTR2, ST3GAL4, STAT3, STEAP1, STEAP2, STEAP4, STK17B, STK38L, STMN3, STMP1, STOM, STX4, SULF1, SULF2, SUMO3, SURF4, SVEP1, SWI5, SYNE2, SYNM, SYNPO2, SYTL2, TACC1, TAF10, TAGLN, TAMALIN, TAX1BP1, TBC1D1, TBX2, TCIM, TENT5A, TFPI, TGFB1I1, TGFBI, TGFBR2, TGFBR3, TGIF1, THBS1, THBS2, TIMP1, TIMP2, TIMP3, TINAGL1, TIPARP, TJP1, TLE1, TLN1, TMBIM4, TMED10, TMED2, TMED3, TMED9, TMEM119, TMEM158, TMEM165, TMEM167A, TMEM176A, TMEM176B, TMEM208, TMEM258, TMEM38B, TMEM45A, TMEM47, TMEM54, TMEM74B, TMEM98, TMEM9B, TMSB10, TNFAIP2, TNFAIP3, TNFAIP6, TNFRSF12A, TNFSF10, TNFSF13B, TNS1, TNS2, TNXB, TOB1, TOB2, TP53I13, TP53I3, TPBG, TPM1, TPM2, TPM3, TPP1, TPPP3, TPST1, TRAK1, TRAM1, TRIM28, TRIM38, TRIO, TRPC6, TSC22D1, TSC22D3, TSHZ2, TSPAN4, TSPO, TTC3, TTLL7, TUBA1C, TUBB, TUBB2A, TUBB4B, TUSC1, TWIST1, TWIST2, TXNIP, UACA, UAP1, UBA2, UBC, UBE2S, UBL3, UBXN1, UBXN4, UGCG, UGDH, UNC5B, UQCRB, UQCRH, UTRN, VAMP2, VASN, VASP, VAT1, VCAM1, VCAN, VCL, VDAC2, VEGFA, VEGFB, VGLL3, VKORC1, WDR1, WFDC1, WNT2, WTAP, WTIP, WWTR1, YBX3, YIF1A, YIPF2, YIPF5, YWHAB, YWHAZ, ZCCHC24, ZEB1, ZEB2, ZFHX3, ZFHX4, ZFP36L2, ZNF24, ZNF331, ZNF703
Column: 41467_2023_39762_MOESM7_ESM.csv--gene
Caption: Inflammatory CAFs (iCAFs): Cells belonging to the second largest cluster (n = 3**4**)  Supplementary Dataset 4

Paper: PMC10354071
